Paper: PMC12381044
Source: Rummagene, which extracts columns of genes from supplementary tables. Genes are given as human symbols even where the study used another organism, and not in the table's order.

Column: 41467_2025_63271_MOESM1_ESM.pdf-32-S100A9
Genes (31): ABHD2, ARG1, ARG2, ATP6V1E1, CD14, CD82, CD84, CHD7, CKAP4, CLEC4D, CLU, CPEB4, CXCL1, CXCR1, CYP1B1, IL10, IL6, MSRB1, NOS2, ORM1, OSBPL8, PTGES, ROCK1, S100A8, S100P, SLCO4C1, STAT3, TGFB1, TLK1, TNF, VEGFA

Column: 41467_2025_63271_MOESM8_ESM.xlsx-Sheet1-Unnamed_3
Genes (51): ADA2, AP1G1, AVPR1B, CCDC191, CDKN2A, CSF1R, CUL2, CYP4F22, DCAF12L2, DDX11, DSCAML1, ENTREP2, EPB41, ERMN, F5, GAA, GAREM1, GEMIN4, GEMIN5, IMPA2, KRAS, LAMP5, MAP4K2, MTBP, MYBPC1, NRAS, NSMAF, OGFOD2, PCDH17, PCDHB4, PCLO, PDGFRA, PEX10, PGRMC1, PPP4R3C, PSG9, RABGEF1, RCL1, SALL1, SETD1B, SLC35C1, SORL1, TBC1D20, TENM3, TFCP2L1, THPO, TMEM59L, TP53, TYR, USP1, ZNF804B

Column: 41467_2025_63271_MOESM11_ESM.xlsx-Fig_1d-Unnamed_3
Genes (9): AFDN, AFF1, CEP170B, ELL, MLLT1, MLLT10, MLLT11, MLLT3, SEPTIN6
